Paper: PMC10723409
Gene lists read by software from the paper's tables and supplementary files (Rummagene). Names were converted to human gene symbols, whatever the organism studied; row order is not kept.

Column: media-1.xlsx-Enriched_Proteins-Protein
Genes (615): AAAS, AAK1, ABCC4, ABCD3, ABCF1, ABCF2, ABCF3, ABI2, ACACA, ACACB, ACBD3, ACLY, ACOT7, ACSL3, ACTB, ACTC1, ACTG1, ACTN4, ADAR, ADD1, AHSA1, AIMP1, AIMP2, AKAP1, AKAP9, ALDH18A1, ALG5, AMOT, AMPD2, ANK3, ANXA11, ANXA2, ANXA6, ANXA7, AP1B1, AP2B1, AP3B1, AP3D1, AP3M1, AP3S1, APLP2, ARCN1, ARF1, ARF4, ARF6, ARL1, ARL3, ARL6IP5, ARPC3, ASCC2, ASCC3, ATG3, ATG4B, ATG9A, ATP6AP2, ATXN10, AUP1, BAG2, BAG3, BAG4, BAZ1A, BCAR1, BCAT1, BCCIP, BCR, BEND3, BIRC6, BOLA2, BRAT1, BTAF1, BUB1B, C2CD5, CADM1, CALU, CAND1, CAPZB, CARM1, CBL, CCDC6, CCN6, CCNB1, CCP110, CD81, CDC27, CDC42, CDC45, CDK1, CDK4, CDK5, CDK9, CDV3, CENPE, CENPF, CEP55, CEP85, CEP97, CEPT1, CERS6, CHAC2, CHP1, CIP2A, CISD2, CKAP2, CKAP4, CKAP5, CLCC1, CLINT1, CLPX, CMC2, CNN2, CNN3, CNNM4, CNOT3, CNOT9, COASY, COIL, COPA, COPB1, COPB2, COPE, COPG1, COPG2, COPS4, COPS8, COQ8A, CPNE3, CRK, CRKL, CSDE1, CSK, CSN3, CTU2, CUL1, DBNL, DCP1B, DCPH1, DCTN1, DCTN2, DCUN1D5, DDX1, DDX18, DDX20, DDX24, DDX3X, DDX47, DDX6, DENR, DERL1, DFFA, DHCR7, DHX30, DHX36, DHX40, DIDO1, DIS3, DLG1, DNMT1, DOCK7, DPM1, DRG1, DSG2, DUT, EBP, ECD, ECPAS, EDC3, EEF1A1, EEF1B2, EEF1D, EGFR, EGLN1, EHD4, EIF3A, EIF3I, ELP1, ELP3, EMC2, EMD, ENAH, ENSA, EPB41, EPS15, ERAL1, ERBIN, ESYT1, ESYT2, EXOC4, FANCI, FAS, FBXO22, FHL1, FHOD1, FKBP4, FKBP8, FLII, FLNA, FLNB, FLNC, FLOT2, FMR1, FOXK1, FUBP3, FUS, FXR1, FXR2, G6PD, GAK, GALK1, GBF1, GCC2, GCN1, GFPT1, GGA2, GIPC1, GIT1, GLMN, GLOD4, GLRX3, GNA11, GNAI2, GNAI3, GNAS, GNL3, GPAT4, GPHN, GPSM1, GRB2, GSTM3, HACD3, HAUS5, HAX1, HBB, HBS1L, HCFC1, HELLS, HGS, HIP1R, HLA-A, HLA-C, HMMR, HMOX2, HNRNPF, HOOK1, HPRT1, HSDL2, HUWE1, IDE, IDH3B, IDH3G, IDI1, IGBP1, IKBKG, ILKAP, IPO4, IPO5, IPO7, IPO8, IPO9, IRAK1, IRS4, ISYNA1, ITPA, ITPK1, KCTD5, KDM1A, KEAP1, KIF2C, KIF4A, KIF5B, KIF7, KIFBP, KLC1, KNL1, KPNB1, KRT35, KRT36, KRT8, KRT82, KRT83, KRT85, KTN1, KYAT3, LARP1, LARP4, LAS1L, LASP1, LBR, LEMD3, LIMA1, LIMD1, LIN7C, LMBR1, LRBA, LRCH3, LSG1, LSM1, LTV1, LUZP1, LYN, MAP1A, MAP1B, MAP4, MARK3, MAVS, MCCC1, MCCC2, MCM4, MCM7, MCMBP, MEAK7, MGST1, MIA2, MOV10, MPDZ, MPP2, MPRIP, MSH2, MT-CYB, MTA2, MTDH, MTPAP, MXRA7, MYG1, MYH10, MYH14, MYH9, MYL6, MYL6B, MYO1C, MYO1D, MYO5A, MYO5B, MYO6, NAA30, NAMPT, NAT10, NAV1, NCDN, NCK1, NCLN, NDC1, NDRG3, NEK9, NEMP1, NENF, NFKB1, NMD3, NOP56, NOP58, NRDC, NSF, NSUN2, NTMT1, NTPCR, NUB1, NUBP1, NUBP2, NUF2, NUFIP2, NUMA1, NUMB, NUP43, NUP50, NUP54, NUP58, NUP62, NUP93, NXF1, OBI1, ODR4, OGA, OGFR, OSBP, OTOF, OTUD4, P4HA1, PABPC1, PABPC4, PAIP1, PALS2, PANK4, PATL1, PAWR, PCBP1, PCCA, PCCB, PCDH7, PCM1, PCNT, PDCD11, PDCD5, PDCD6, PDS5A, PEF1, PELO, PFDN5, PGAM5, PGM3, PHF3, PHPT1, PI4KA, PI4KB, PKN2, PKP1, PLCG1, PLEC, PLIN3, PLK1, POLR1C, POLR2B, POLR2C, PPM1G, PPME1, PPP1CA, PPP1R12A, PPP1R3A, PPP2R1A, PPP5C, PPP6R2, PPP6R3, PRDX6, PRKDC, PRMT1, PSMD3, PSMD4, PSMD6, PTH2, PTPRF, PURA, PYCR2, QSER1, QTRT2, RAB14, RAB35, RAB3D, RAB5B, RAB5C, RAB7A, RAB8A, RABL3, RAC1, RAD21, RAI14, RALA, RAN, RAP2C, RBBP4, RBBP7, RBM15, RBM25, RBP2, RCC2, REL, REPS1, RFC3, RGS11, RHEB, RHOA, RHOG, RIC8A, RIF1, RIOK1, RIOK2, RIPK1, RO60, ROCK1, RP2, RPAP2, RPIA, RPL14, RPN1, RPP30, RPTOR, RRAS2, RRBP1, RRM1, RTN4, RTRAF, RUFY1, SACM1L, SAFB, SATB1, SBDS, SCD, SCFD1, SCRIB, SESN2, SF3B1, SIN3A, SKIC3, SKP1, SLC25A10, SLC30A7, SLK, SMAP2, SMARCB1, SMC1A, SMC2, SMC3, SMC4, SNX18, SNX27, SNX6, SNX9, SOAT1, SPAG5, SPAG9, SPART, SPTBN1, SRP68, SRPK1, SRPRA, SRPRB, SRRM2, ST7, STAG2, STAM, STAT1, STAT3, STAU1, STIM1, STIM2, STK26, STRN, STT3A, STT3B, STX12, STX18, STX5, SUGP2, SUMO1, SURF4, SYAP1, SYNE1, SYNE2, TAB1, TACC1, TACC3, TASOR, TBL2, TCAF1, TECR, TELO2, TFB1M, TFG, TFRC, THOC2, TIGAR, TIMM50, TIPRL, TJP2, TMED8, TMOD3, TMX1, TMX3, TNPO1, TNPO3, TOE1, TP53, TPM3, TPM4, TRAF6, TRAPPC14, TRIP12, TRIP6, TSC2, TSFM, TSNAX, TTC1, TTK, TUFM, TWF2, TXLNA, TXLNG, TXNRD1, U2SURP, UBA6, UBAP2, UBE2O, UBE2S, UBE3A, UBE4A, UBL5, UBR4, UBXN4, UCK2, UFD1, UFL1, UFSP2, UMPS, UPF1, USP9X, UTRN, VAPA, VPS35, VPS51, VRK1, VRK2, VTA1, WASF2, WBP2, WDCP, WDR26, WDR41, WDR44, WDR6, WNK1, XPO1, XPO7, XRN2, YIPF5, ZNG1A, ZPR1, ZW10, ZYX

Column: media-1.xlsx-All_2_Peptides-Unnamed_0
Genes (936): AAAS, AAK1, ABCC4, ABCD3, ABCF1, ABCF2, ABCF3, ABI2, ACAA1, ACACA, ACACB, ACAT1, ACBD3, ACLY, ACOT7, ACOT9, ACSL3, ACTB, ACTC1, ACTG1, ACTN1, ACTN4, ADAR, ADD1, ADRM1, AGK, AHCY, AHSA1, AIFM1, AIMP1, AIMP2, AIP, AKAP1, AKAP9, ALDH18A1, ALDOA, ALG5, AMOT, AMPD2, ANK3, ANXA11, ANXA2, ANXA5, ANXA6, ANXA7, AP1B1, AP1G1, AP2A2, AP2B1, AP3B1, AP3D1, AP3M1, AP3S1, API5, APLP2, ARCN1, ARF1, ARF4, ARF5, ARF6, ARL1, ARL2, ARL3, ARL6IP5, ARPC3, ARPC4, ASCC1, ASCC2, ASCC3, ASNS, ATG3, ATG4B, ATG9A, ATP5MG, ATP5PO, ATP6AP2, ATXN10, ATXN2, AUP1, BAG2, BAG3, BAG4, BAZ1A, BAZ1B, BCAP31, BCAR1, BCAT1, BCCIP, BCR, BEND3, BIRC6, BOLA2, BRAT1, BTAF1, BUB1B, BUB3, BZW2, C1QBP, C2CD5, CADM1, CALD1, CALM1, CALR, CALU, CAND1, CAP1, CAPZB, CARM1, CBL, CBR1, CBX8, CCAR2, CCDC6, CCN6, CCNB1, CCP110, CCT6A, CD81, CDC27, CDC37, CDC42, CDC45, CDC73, CDK1, CDK2, CDK4, CDK5, CDK9, CDV3, CENPE, CENPF, CEP44, CEP55, CEP85, CEP97, CEPT1, CERS6, CHAC2, CHERP, CHP1, CIP2A, CISD2, CKAP2, CKAP4, CKAP5, CLCC1, CLIC1, CLINT1, CLPX, CMC2, CNDP2, CNN2, CNN3, CNNM4, CNOT1, CNOT3, CNOT9, COASY, COIL, COMT, COPA, COPB1, COPB2, COPE, COPG1, COPG2, COPS4, COPS8, COQ8A, CPNE3, CPSF2, CRK, CRKL, CSDE1, CSE1L, CSK, CSN2, CSN3, CTBP2, CTU2, CUL1, CUL4B, CYCS, DBNL, DCD, DCP1B, DCPH1, DCTN1, DCTN2, DCUN1D5, DDB1, DDOST, DDX1, DDX17, DDX18, DDX20, DDX21, DDX24, DDX3X, DDX41, DDX47, DDX5, DDX52, DDX6, DENR, DERL1, DFFA, DHCR7, DHFR, DHX15, DHX30, DHX36, DHX40, DHX9, DIDO1, DIS3, DLD, DLG1, DNM1L, DNM2, DNMT1, DOCK7, DPCD, DPM1, DRG1, DSC1, DSG1, DSG2, DUT, DVL2, EBP, ECD, ECPAS, EDC3, EDC4, EEF1A1, EEF1B2, EEF1D, EEF1G, EEF2, EGFR, EGLN1, EHD4, EIF2D, EIF3A, EIF3B, EIF3C, EIF3D, EIF3E, EIF3F, EIF3G, EIF3I, EIF3K, EIF3L, EIF3M, ELAVL1, ELOB, ELOC, ELP1, ELP3, EMC2, EMD, ENAH, ENSA, EPB41, EPS15, ERAL1, ERBIN, ERH, ERP29, ESYT1, ESYT2, EXOC4, FABP5, FAF2, FANCI, FAS, FBXO22, FDPS, FEN1, FHL1, FHOD1, FKBP4, FKBP8, FLII, FLNA, FLNB, FLNC, FLOT2, FMR1, FOXK1, FUBP1, FUBP3, FUS, FXR1, FXR2, FYN, G3BP1, G3BP2, G6PD, GAK, GALK1, GANAB, GBF1, GCC2, GCN1, GFPT1, GGA2, GGCT, GHDC, GIPC1, GIT1, GLMN, GLOD4, GLRX3, GMPPA, GNA11, GNAI2, GNAI3, GNAS, GNL3, GOPC, GPAT4, GPHN, GPSM1, GRB2, GRWD1, GSDMA, GSK3A, GSTM3, GSTP1, GTF2I, HACD3, HADHA, HADHB, HARS1, HAUS5, HAUS6, HAX1, HBB, HBS1L, HCFC1, HDAC1, HELLS, HGS, HIP1R, HK1, HK2, HLA-A, HLA-C, HM13, HMMR, HMOX2, HNRNPC, HNRNPD, HNRNPF, HNRNPK, HNRNPL, HNRNPM, HNRNPU, HOOK1, HPF1, HPRT1, HSD17B10, HSDL2, HSPA9, HSPB1, HUWE1, HYOU1, IDE, IDH3B, IDH3G, IDI1, IGBP1, IKBKG, ILF2, ILF3, ILK, ILKAP, IPO11, IPO4, IPO5, IPO7, IPO8, IPO9, IRAK1, IRS4, IST1, ISYNA1, ITPA, ITPK1, KCTD5, KDM1A, KEAP1, KHSRP, KIF11, KIF14, KIF22, KIF2A, KIF2C, KIF4A, KIF5B, KIF7, KIFBP, KLC1, KNL1, KPNB1, KPRP, KRT35, KRT36, KRT8, KRT82, KRT83, KRT85, KTN1, KYAT3, LARP1, LARP4, LAS1L, LASP1, LBR, LDHA, LDHB, LEMD3, LIMA1, LIMD1, LIN7C, LMAN2, LMBR1, LMNA, LMNB1, LMNB2, LRBA, LRCH3, LRRC1, LSG1, LSM1, LSM12, LSM3, LTV1, LUZP1, LYN, MACF1, MAIP1, MAP1A, MAP1B, MAP1S, MAP4, MARK3, MATR3, MAVS, MCCC1, MCCC2, MCM2, MCM3, MCM4, MCM5, MCM6, MCM7, MCMBP, MEAK7, MEX3A, MGST1, MIA2, MIF, MMS19, MOV10, MPDZ, MPP2, MPRIP, MRI1, MSH2, MSH6, MSTO1, MT-CO2, MT-CYB, MTA2, MTCH2, MTDH, MTPAP, MXRA7, MYG1, MYH10, MYH14, MYH9, MYL6, MYL6B, MYO1B, MYO1C, MYO1D, MYO5A, MYO5B, MYO6, N4BP1, NAA10, NAA15, NAA30, NAMPT, NASP, NAT10, NAV1, NBAS, NCDN, NCK1, NCLN, NDC1, NDRG3, NEDD8, NEK9, NEMP1, NENF, NFKB1, NKRF, NMD3, NME1, NME2, NOC2L, NONO, NOP56, NOP58, NPLOC4, NPM1, NRDC, NSDHL, NSF, NSUN2, NTMT1, NTPCR, NUB1, NUBP1, NUBP2, NUDC, NUDT21, NUF2, NUFIP2, NUMA1, NUMB, NUP43, NUP50, NUP54, NUP58, NUP62, NUP85, NUP88, NUP93, NUP98, NXF1, OAT, OBI1, ODR4, OGA, OGFR, OGT, OLA1, OSBP, OTOF, OTUB1, OTUD4, OXSR1, P4HA1, P4HB, PA2G4, PABPC1, PABPC4, PAIP1, PALS2, PANK4, PARD3, PARK7, PARP1, PATL1, PAWR, PCBP1, PCBP2, PCCA, PCCB, PCDH7, PCM1, PCNA, PCNT, PDCD11, PDCD5, PDCD6, PDIA3, PDIA6, PDS5A, PEBP1, PEF1, PELO, PFDN2, PFDN5, PGAM1, PGAM5, PGK1, PGM3, PHB1, PHB2, PHF3, PHGDH, PHPT1, PI4KA, PI4KB, PIGS, PIP, PKN2, PKP1, PLCG1, PLEC, PLIN3, PLK1, PMPCB, POLR1C, POLR2B, POLR2C, PPIA, PPIB, PPIH, PPM1G, PPME1, PPP1CA, PPP1R12A, PPP1R3A, PPP2R1A, PPP5C, PPP6R2, PPP6R3, PRDX1, PRDX2, PRDX3, PRDX4, PRDX5, PRDX6, PRKDC, PRMT1, PRPF31, PRPS1, PSMD1, PSMD2, PSMD3, PSMD4, PSMD6, PSMD7, PSMD8, PSME3, PSMF1, PSMG1, PSPC1, PTBP1, PTH2, PTMA, PTPRF, PUF60, PUM1, PURA, PVR, PYCR2, PYGL, QSER1, QTRT2, RAB13, RAB14, RAB1A, RAB1B, RAB21, RAB2A, RAB35, RAB3D, RAB5B, RAB5C, RAB6A, RAB7A, RAB8A, RABL3, RAC1, RACK1, RAD21, RAD50, RAI14, RALA, RAN, RAP1A, RAP2C, RBBP4, RBBP7, RBM14, RBM15, RBM17, RBM25, RBM28, RBM39, RBM4B, RBMX, RBP2, RCC1, RCC2, RCN1, RDH11, REL, REPS1, RFC2, RFC3, RFC4, RFC5, RGS11, RHEB, RHOA, RHOG, RIC8A, RIF1, RIOK1, RIOK2, RIPK1, RO60, ROCK1, RP2, RPAP2, RPIA, RPL14, RPN1, RPN2, RPP30, RPTOR, RRAS2, RRBP1, RRM1, RTCB, RTN4, RTRAF, RUFY1, SACM1L, SAFB, SAP18, SAR1A, SASS6, SATB1, SBDS, SCD, SCFD1, SCRIB, SCYL1, SEC13, SEC63, SEPTIN7, SEPTIN9, SESN2, SET, SF3A3, SF3B1, SF3B3, SF3B6, SFPQ, SFXN1, SIN3A, SKIC2, SKIC3, SKP1, SLC25A10, SLC30A7, SLK, SLMAP, SMAP2, SMARCB1, SMC1A, SMC2, SMC3, SMC4, SND1, SNRPA, SNRPD1, SNRPD2, SNRPD3, SNX18, SNX2, SNX27, SNX3, SNX6, SNX9, SOAT1, SPAG1, SPAG5, SPAG9, SPART, SPC25, SPCS2, SPTBN1, SRP14, SRP68, SRPK1, SRPRA, SRPRB, SRRM2, SSBP1, ST7, STAG2, STAM, STAT1, STAT3, STAU1, STIM1, STIM2, STIP1, STK26, STRAP, STRN, STT3A, STT3B, STUB1, STX12, STX18, STX5, SUGP2, SUMO1, SURF4, SYAP1, SYK, SYNC, SYNE1, SYNE2, TAB1, TACC1, TACC3, TAF1A, TASOR, TBCA, TBCB, TBK1, TBL2, TCAF1, TECR, TELO2, TFB1M, TFB2M, TFG, TFRC, TGM3, THOC2, THOP1, TIAL1, TIGAR, TIMM44, TIMM50, TIPRL, TJP2, TKT, TLN1, TMCO1, TMED8, TMOD3, TMX1, TMX3, TNPO1, TNPO3, TOE1, TOM1, TOMM22, TOMM40, TP53, TPM3, TPM4, TPR, TRAF6, TRAP1, TRAPPC14, TRIM28, TRIP12, TRIP6, TSC2, TSFM, TSN, TSNAX, TTC1, TTC4, TTK, TUFM, TWF2, TXLNA, TXLNG, TXNRD1, U2SURP, UBA1, UBA6, UBAP2, UBE2I, UBE2M, UBE2N, UBE2O, UBE2S, UBE3A, UBE4A, UBL5, UBR4, UBXN4, UCHL5, UCK2, UFD1, UFL1, UFSP2, UMPS, UPF1, UQCRC1, UQCRC2, USO1, USP9X, UTRN, VAPA, VBP1, VCL, VDAC1, VDAC2, VDAC3, VPS28, VPS35, VPS51, VRK1, VRK2, VTA1, WASF2, WBP2, WDCP, WDR26, WDR41, WDR44, WDR6, WNK1, XPO1, XPO5, XPO7, XPOT, XRCC5, XRCC6, XRN2, YIPF5, ZNG1A, ZPR1, ZW10, ZYX

Column: media-1.xlsx-All_2_Peptides-Unnamed_6
Genes (1671): AAAS, AAK1, AARS1, AARSD1, AASDHPPT, ABCC1, ABCC4, ABCD3, ABCF1, ABCF2, ABCF3, ABI2, ACACA, ACACB, ACAT1, ACBD3, ACLY, ACOT7, ACOT9, ACP1, ACSL3, ACTB, ACTC1, ACTG1, ACTN1, ACTN4, ACTR1A, ACTR2, ADAR, ADD1, ADD3, ADO, ADRM1, ADSL, ADSS2, AFDN, AFG3L2, AGK, AHCY, AHNAK, AHSA1, AIFM1, AIMP1, AIMP2, AIP, AK1, AK2, AKAP1, AKAP12, AKAP13, AKAP9, ALB, ALDH18A1, ALDH1A2, ALDH1B1, ALDOA, ALG5, AMOT, AMPD2, ANAPC7, ANK3, ANKHD1, ANKLE2, ANKRD17, ANKS1A, ANP32A, ANP32B, ANP32E, ANXA11, ANXA2, ANXA5, ANXA6, ANXA7, AP1B1, AP1G1, AP2A2, AP2B1, AP3B1, AP3D1, AP3M1, AP3S1, API5, APIP, APLP2, APOBEC3C, APRT, ARCN1, ARF1, ARF4, ARF5, ARF6, ARFGAP1, ARFGAP2, ARFGAP3, ARFIP2, ARG1, ARGLU1, ARHGDIA, ARHGEF2, ARL1, ARL2, ARL3, ARL6IP5, ARPC3, ARPC4, ASCC1, ASCC2, ASCC3, ASNS, ATAD3A, ATAD3B, ATG3, ATG4B, ATG9A, ATIC, ATL2, ATP1A1, ATP1B1, ATP1B3, ATP2A2, ATP2B1, ATP2B4, ATP5F1A, ATP5F1B, ATP5F1C, ATP5MG, ATP5PO, ATP6AP2, ATP6V0D1, ATP6V1H, ATXN10, ATXN2, ATXN2L, AUP1, BAG2, BAG3, BAG4, BAIAP2, BAIAP2L2, BAZ1A, BAZ1B, BCAP31, BCAR1, BCAT1, BCCIP, BCLAF1, BCR, BEND3, BIRC6, BLVRA, BOD1L1, BOLA2, BRAT1, BRIX1, BSG, BUB1B, BUB3, BYSL, BZW2, C1QBP, C2CD2L, C2CD5, C8orf33, CA2, CACYBP, CAD, CADM1, CALD1, CALM1, CALR, CALU, CAND1, CANX, CAP1, CAPN1, CAPN2, CAPRIN1, CAPZA1, CAPZA2, CAPZB, CARM1, CARS1, CAST, CAT, CBL, CBR1, CBX8, CCAR2, CCDC47, CCDC50, CCDC6, CCNB1, CCP110, CCT2, CCT3, CCT4, CCT5, CCT6A, CCT7, CCT8, CD81, CDC27, CDC37, CDC42, CDC45, CDC73, CDH2, CDK1, CDK2, CDK4, CDK5, CDK9, CDKAL1, CDKN2A, CDV3, CENPE, CENPF, CEP170, CEP350, CEP44, CEP55, CEP85, CEP97, CEPT1, CERS6, CFL1, CHAC2, CHCHD3, CHERP, CHORDC1, CHP1, CHTF18, CIAPIN1, CIP2A, CISD2, CKAP2, CKAP4, CKAP5, CKB, CKMT1A, CLASP1, CLASP2, CLCC1, CLIC1, CLINT1, CLPTM1L, CLPX, CLTA, CLTB, CLTC, CNDP2, CNN2, CNN3, CNNM4, CNOT1, CNOT12, CNOT3, CNOT9, COASY, COIL, COL1A1, COL1A2, COMT, COPA, COPB1, COPB2, COPE, COPG1, COPG2, COPS2, COPS3, COPS4, COPS8, COQ8A, CORO1C, COX7A2, COXFA4, CPNE3, CPSF2, CRK, CRKL, CS, CSDE1, CSE1L, CSK, CSNK1A1, CSNK2A2, CSTA, CSTB, CTBP2, CTNNA1, CTNNB1, CTNND1, CTPS1, CTTN, CTU2, CUL1, CUL4B, CXADR, CYB5R3, CYCS, CYFIP1, CYFIP2, CYP20A1, CYP51A1, DARS1, DBN1, DBNL, DCD, DCP1B, DCPH1, DCTN1, DCTN2, DCTPP1, DCUN1D5, DDB1, DDOST, DDRGK1, DDX1, DDX17, DDX18, DDX20, DDX21, DDX24, DDX39B, DDX3X, DDX41, DDX47, DDX5, DDX52, DDX6, DENR, DERL1, DFFA, DHCR7, DHFR, DHRS7B, DHX15, DHX30, DHX36, DHX40, DHX9, DIAPH1, DICER1, DIDO1, DIMT1, DIS3, DLAT, DLD, DLG1, DLGAP5, DLST, DNAAF5, DNAJA1, DNAJA2, DNAJB1, DNAJB12, DNAJB6, DNAJC1, DNAJC11, DNAJC7, DNAJC9, DNM1L, DNM2, DNMT1, DOCK11, DOCK7, DPCD, DPM1, DRG1, DSC1, DSG1, DSG2, DSP, DST, DSTN, DTYMK, DUT, DVL2, DYNC1H1, DYNC1LI1, EBP, ECD, ECPAS, EDC3, EDC4, EEF1A1, EEF1B2, EEF1D, EEF1E1, EEF1G, EEF2, EFTUD2, EGFR, EGLN1, EHD4, EIF2AK2, EIF2B1, EIF2B3, EIF2D, EIF2S1, EIF2S2, EIF2S3, EIF3A, EIF3B, EIF3C, EIF3D, EIF3E, EIF3F, EIF3G, EIF3I, EIF3K, EIF3L, EIF3M, EIF4A1, EIF4A3, EIF4B, EIF4E, EIF4E2, EIF4G1, EIF4G2, EIF4G3, EIF4H, EIF5, EIF5A, EIF5B, ELAC2, ELAVL1, ELOB, ELOC, ELOVL5, ELP1, ELP3, EMC2, EMD, EML4, ENAH, ENO1, ENSA, EPB41, EPB41L2, EPB41L3, EPRS1, EPS15, EPS15L1, ERAL1, ERBIN, ERCC6L, ERH, ERLIN1, ERLIN2, ERP29, ESYT1, ESYT2, ETF1, EXOC4, EZR, FABP5, FAF2, FAM120A, FANCI, FAR1, FARSA, FARSB, FASN, FAU, FBL, FBXO22, FDPS, FDXR, FEN1, FERMT2, FHL1, FHOD1, FIGNL1, FKBP4, FKBP8, FLG, FLG2, FLII, FLNA, FLNB, FLNC, FLOT2, FMR1, FNDC3A, FOXK1, FUBP1, FUBP3, FUS, FXR1, FXR2, FYN, G3BP1, G3BP2, G6PD, GAK, GALK1, GANAB, GAPDH, GAPVD1, GARS1, GART, GBF1, GCC2, GCLM, GCN1, GDI2, GEMIN4, GEMIN5, GEMIN8, GFPT1, GGA2, GGCT, GHDC, GIGYF2, GIPC1, GIT1, GLMN, GLO1, GLOD4, GLRX3, GMPPA, GMPS, GNA11, GNAI2, GNAI3, GNAS, GNB1, GNG8, GNL3, GNPDA1, GOLGA2, GOLGA3, GOLGB1, GOPC, GOT2, GPAT4, GPHN, GPI, GPS1, GPSM1, GRB2, GRPEL1, GRWD1, GSDMA, GSK3A, GSN, GSPT1, GSR, GSTM3, GSTP1, GTF2I, GTF3C1, GTF3C5, GTPBP1, GTPBP4, H1-2, H2AC6, H2BC3, H3C1, H4C1, HACD3, HADHA, HADHB, HARS1, HAUS5, HAUS6, HAX1, HBB, HBS1L, HCFC1, HDAC1, HDLBP, HEATR1, HEATR3, HECTD1, HELLS, HGS, HIP1R, HK1, HK2, HLA-A, HLA-C, HM13, HMMR, HMOX2, HNRNPA0, HNRNPA1, HNRNPA2B1, HNRNPAB, HNRNPC, HNRNPD, HNRNPF, HNRNPH1, HNRNPH2, HNRNPK, HNRNPL, HNRNPM, HNRNPU, HOOK1, HPF1, HPRT1, HRNR, HSD17B10, HSD17B11, HSD17B12, HSD17B4, HSDL2, HSP90AA1, HSP90AB1, HSP90B1, HSPA1A, HSPA4, HSPA4L, HSPA5, HSPA8, HSPA9, HSPB1, HSPBP1, HSPD1, HSPE1, HSPH1, HTATSF1, HUWE1, HYOU1, IARS1, IARS2, IDE, IDH2, IDH3B, IDH3G, IDI1, IGBP1, IGF2BP1, IGF2BP3, IK, IKBKG, ILF2, ILF3, ILK, ILKAP, IMMT, IMPDH1, IMPDH2, IPO11, IPO4, IPO5, IPO7, IPO8, IPO9, IQANK1, IQGAP1, IRAK1, IRS4, IST1, ISYNA1, ITGB1, ITPA, ITPK1, JPT2, JUP, KARS1, KCTD12, KCTD5, KDELR1, KDM1A, KEAP1, KHDRBS1, KHSRP, KIAA1671, KIDINS220, KIF11, KIF13B, KIF14, KIF20A, KIF22, KIF2A, KIF2C, KIF4A, KIF5B, KIF7, KIFBP, KLC1, KNL1, KPNA1, KPNA2, KPNA3, KPNA6, KPNB1, KPRP, KRT1, KRT10, KRT14, KRT16, KRT17, KRT18, KRT2, KRT31, KRT33B, KRT35, KRT36, KRT5, KRT77, KRT78, KRT8, KRT80, KRT82, KRT83, KRT85, KRT9, KRTAP11-1, KRTAP13-1, KTN1, KYAT3, LAP3, LARP1, LARP4, LARP4B, LARS1, LAS1L, LASP1, LBR, LCLAT1, LDHA, LDHB, LEMD3, LIG3, LIMA1, LIMD1, LIN7C, LLGL1, LMAN2, LMBR1, LMNA, LMNB1, LMNB2, LONP1, LPCAT1, LRBA, LRCH3, LRPPRC, LRRC1, LRRC40, LRRC47, LRRC59, LRRFIP1, LRSAM1, LSG1, LSM1, LSM12, LSM3, LTV1, LUC7L2, LUZP1, LYN, LYPLAL1, LYZ, MACF1, MAD2L1, MAGEB2, MAGED1, MAGED2, MAIP1, MAP1A, MAP1B, MAP1S, MAP2K1, MAP2K2, MAP2K3, MAP4, MAPK1, MAPK1IP1L, MAPRE1, MAPRE2, MARCKS, MARCKSL1, MARK3, MARS1, MAT2A, MATR3, MAVS, MCCC1, MCCC2, MCM2, MCM3, MCM4, MCM5, MCM6, MCM7, MCMBP, MDH1, MDH2, MEAK7, METAP1, METTL13, MEX3A, MGST1, MIA2, MIA3, MIF, MMS19, MOV10, MPDZ, MPP1, MPP2, MPRIP, MPST, MRI1, MRPL16, MRPL37, MRPL38, MRPS11, MRPS2, MRPS27, MRPS28, MSH2, MSH6, MSTO1, MT-CO2, MTA2, MTCH2, MTDH, MTHFD1, MTHFD1L, MTPAP, MXRA7, MYBBP1A, MYCBP2, MYG1, MYH10, MYH14, MYH9, MYL12A, MYL6, MYL6B, MYO1B, MYO1C, MYO1D, MYO5A, MYO5B, MYO6, N4BP1, NAA10, NAA15, NAA30, NACA, NAE1, NAMPT, NAP1L1, NAP1L4, NAPG, NARS1, NASP, NAT10, NAV1, NBAS, NCAPD2, NCAPD3, NCAPG, NCAPH, NCDN, NCK1, NCKAP1, NCLN, NCSTN, NDC1, NDRG3, NDUFA10, NDUFA9, NDUFS1, NDUFS2, NDUFS3, NDUFV1, NDUFV2, NECTIN2, NEDD8, NEK9, NEMP1, NENF, NFKB1, NKRF, NMD3, NME1, NME2, NOC2L, NONO, NOP56, NOP58, NOTCH2, NPEPPS, NPLOC4, NPM1, NRDC, NSDHL, NSF, NSFL1C, NSUN2, NTMT1, NTPCR, NUB1, NUBP1, NUBP2, NUCLEOLIN, NUDC, NUDT1, NUDT21, NUF2, NUFIP2, NUMA1, NUMB, NUP107, NUP133, NUP153, NUP155, NUP160, NUP188, NUP205, NUP210, NUP214, NUP43, NUP50, NUP54, NUP58, NUP62, NUP85, NUP88, NUP93, NUP98, NXF1, OAT, OBI1, ODR4, OGA, OGFR, OGT, OLA1, OSBP, OSBPL11, OSBPL3, OSBPL8, OSBPL9, OTOF, OTUB1, OTUD4, OXSR1, P4HA1, P4HB, PA2G4, PABPC1, PABPC4, PACSIN2, PAFAH1B2, PAFAH1B3, PAICS, PAIP1, PALS2, PANK4, PARD3, PARD6G, PARK7, PARP1, PATL1, PAWR, PC, PCBP1, PCBP2, PCCA, PCCB, PCDH7, PCK2, PCM1, PCMT1, PCNA, PCNT, PDCD11, PDCD5, PDCD6, PDCD6IP, PDE4DIP, PDHA1, PDHB, PDIA3, PDIA6, PDLIM1, PDLIM5, PDS5A, PEBP1, PEF1, PELO, PFAS, PFDN2, PFDN5, PFKL, PFN1, PFN2, PGAM1, PGAM5, PGD, PGK1, PGM3, PGRMC1, PGRMC2, PHACTR4, PHB1, PHB2, PHF3, PHGDH, PHPT1, PI4KA, PI4KB, PICALM, PIGS, PIH1D1, PIK3R4, PIP, PITHD1, PKM, PKN2, PKP1, PLCG1, PLEC, PLEKHA5, PLIN3, PLK1, PLS3, PMPCB, POLA1, POLR1C, POLR2B, POLR2C, POLRMT, POR, PPA1, PPAT, PPFIA1, PPIA, PPIB, PPIH, PPM1G, PPME1, PPP1CA, PPP1CC, PPP1R12A, PPP2CA, PPP2R1A, PPP2R2A, PPP2R5D, PPP3CA, PPP5C, PPP6C, PPP6R2, PPP6R3, PRDX1, PRDX2, PRDX3, PRDX4, PRDX5, PRDX6, PREP, PRKAB1, PRKACA, PRKAG1, PRKAR2A, PRKCD, PRKDC, PRMT1, PRMT3, PRMT5, PRPF31, PRPF4, PRPF40A, PRPF6, PRPF8, PRPS1, PRPSAP2, PRRC2A, PRRC2B, PRRC2C, PRSS1, PSAT1, PSMA1, PSMA3, PSMA4, PSMA5, PSMA6, PSMA7, PSMB1, PSMB5, PSMB6, PSMC1, PSMC2, PSMC3, PSMC4, PSMC5, PSMC6, PSMD1, PSMD10, PSMD11, PSMD12, PSMD13, PSMD14, PSMD2, PSMD3, PSMD4, PSMD6, PSMD7, PSMD8, PSME3, PSMF1, PSMG1, PSPC1, PTBP1, PTDSS1, PTGS2, PTMA, PTPMT1, PTPN1, PTPN11, PTPN13, PTPRF, PTRH2, PUF60, PUM1, PURA, PUS1, PVR, PYCR2, PYCR3, PYGL, QARS1, QNG1, QSER1, QTRT2, RAB11A, RAB13, RAB14, RAB1A, RAB1B, RAB21, RAB2A, RAB35, RAB3D, RAB3GAP1, RAB3GAP2, RAB5B, RAB5C, RAB6A, RAB7A, RAB8A, RABGGTB, RABL3, RAC1, RACGAP1, RACK1, RAD21, RAD23B, RAD50, RAE1, RAI14, RALA, RAN, RANBP1, RANBP2, RANBP3, RANGAP1, RAP1A, RAP2C, RARS1, RARS2, RBBP4, RBBP7, RBFOX1, RBM14, RBM15, RBM17, RBM25, RBM28, RBM39, RBM4B, RBMX, RCC1, RCC2, RCN1, RDH11, RDX, REL, RELA, REPS1, RETSAT, RFC2, RFC3, RFC4, RFC5, RHEB, RHOA, RHOG, RIC8A, RIF1, RIMOC1, RIOK1, RIOK2, RIPK1, RNF2, RNF214, RNH1, RO60, ROCK1, RP2, RPA1, RPA2, RPAP2, RPIA, RPL10, RPL10A, RPL11, RPL12, RPL13, RPL13A, RPL14, RPL15, RPL17, RPL18, RPL18A, RPL19, RPL21, RPL22, RPL23, RPL23A, RPL24, RPL26, RPL27, RPL27A, RPL28, RPL3, RPL30, RPL31, RPL32, RPL34, RPL35, RPL35A, RPL36A, RPL37, RPL37A, RPL38, RPL4, RPL5, RPL6, RPL7, RPL7A, RPL8, RPL9, RPLP0, RPLP2, RPN1, RPN2, RPP30, RPRD1A, RPS10, RPS11, RPS12, RPS13, RPS14, RPS15A, RPS16, RPS17, RPS18, RPS19, RPS2, RPS20, RPS21, RPS23, RPS24, RPS25, RPS26, RPS27, RPS27A, RPS28, RPS29, RPS3, RPS3A, RPS4X, RPS5, RPS6, RPS6KA3, RPS7, RPS8, RPS9, RPSA, RPTOR, RRAS2, RRBP1, RRM1, RRM2, RTCB, RTN4, RTRAF, RUFY1, RUVBL1, RUVBL2, S100A8, SACM1L, SAFB, SAMHD1, SAP18, SAR1A, SARS1, SASS6, SATB1, SBDS, SCAF11, SCAMP3, SCARB1, SCD, SCFD1, SCRIB, SCYL1, SEC11A, SEC13, SEC14L1, SEC16A, SEC22B, SEC23A, SEC23B, SEC23IP, SEC24A, SEC24B, SEC24C, SEC31A, SEC61A1, SEC61B, SEC63, SEPTIN11, SEPTIN2, SEPTIN7, SEPTIN9, SERBP1, SERPINB12, SERPINH1, SESN2, SET, SF1, SF3A3, SF3B1, SF3B3, SF3B6, SFPQ, SFXN1, SH3GL1, SH3GLB1, SHMT2, SHROOM4, SHTN1, SIN3A, SKIC2, SKIC3, SKP1, SLC12A2, SLC16A1, SLC1A5, SLC25A1, SLC25A10, SLC25A11, SLC25A13, SLC25A3, SLC25A5, SLC25A6, SLC27A4, SLC30A7, SLC39A10, SLC39A6, SLC3A2, SLC5A6, SLITRK5, SLK, SLMAP, SMAP2, SMARCA5, SMARCB1, SMARCC1, SMARCD2, SMC1A, SMC2, SMC3, SMC4, SMIM12, SMN1, SMPD4, SNAP23, SNAP29, SNCA, SND1, SNRNP200, SNRPA, SNRPA1, SNRPB, SNRPD1, SNRPD2, SNRPD3, SNRPE, SNRPF, SNU13, SNX18, SNX2, SNX27, SNX3, SNX6, SNX9, SOAT1, SOD1, SPAG5, SPAG9, SPART, SPC25, SPCS2, SPDL1, SPRR2D, SPTAN1, SPTBN1, SPTBN2, SPTLC1, SPTLC2, SRGAP2, SRI, SRM, SRP14, SRP68, SRP9, SRPK1, SRPRA, SRPRB, SRRM2, SRSF11, SSB, SSBP1, SSR3, SSR4, ST13, ST7, STAG2, STAM, STAT1, STAT3, STAU1, STIM1, STIM2, STIP1, STK26, STOML2, STRAP, STRN, STT3A, STT3B, STUB1, STX12, STX18, STX5, STXBP1, STXBP3, SUB1, SUCLA2, SUGP2, SUGT1, SUMO1, SURF4, SYAP1, SYNCRIP, SYNE1, SYNE2, TAB1, TACC1, TACC3, TAF1A, TAGLN2, TALDO1, TARDBP, TARS1, TARS2, TASOR, TBC1D15, TBC1D4, TBCA, TBCB, TBK1, TBL2, TCAF1, TCERG1, TCP1, TECR, TELO2, TEX264, TFB1M, TFB2M, TFG, TFRC, TGM3, THOC2, THOP1, TIAL1, TIGAR, TIMM44, TIMM50, TIPRL, TJP1, TJP2, TK1, TKT, TLN1, TM9SF3, TMCO1, TMED10, TMED8, TMEM165, TMEM214, TMEM263, TMEM33, TMEM43, TMEM97, TMOD3, TMPO, TMT1B, TMX1, TMX3, TNPO1, TNPO3, TOE1, TOM1, TOMM22, TOMM40, TOR1AIP1, TP53, TP53BP1, TPI1, TPM3, TPM4, TPR, TRAF6, TRAFD1, TRAP1, TRIM28, TRIM33, TRIM37, TRIP12, TRIP13, TRIP6, TRMT10C, TRMT112, TSC2, TSFM, TSG101, TSLIG3A, TSLIG3B, TSN, TSNAX, TTC1, TTC4, TTK, TTLL12, TUBA1C, TUBB, TUBB2A, TUBB6, TUBG1, TUBGCP2, TUBGCP3, TUFM, TWF2, TXLNA, TXLNG, TXN, TXNDC17, TXNDC5, TXNRD1, TYMS, U2SURP, UBA1, UBA6, UBAP2, UBAP2L, UBE2D2, UBE2I, UBE2J1, UBE2L3, UBE2M, UBE2N, UBE2O, UBE2S, UBE2V1, UBE3A, UBE4A, UBL5, UBLCP1, UBP1, UBR4, UBXN4, UCHL5, UCK2, UFD1, UFL1, UFSP2, UMPS, UNC45A, UPF1, UPF3B, UQCRC1, UQCRC2, USO1, USP10, USP14, USP15, USP19, USP24, USP28, USP47, USP5, USP7, USP9X, UTRN, VAPA, VARS1, VBP1, VCL, VCP, VDAC1, VDAC2, VDAC3, VIM, VPS28, VPS35, VPS37B, VPS51, VRK1, VRK2, VTA1, WARS1, WASF2, WBP2, WDCP, WDR26, WDR41, WDR44, WDR6, WNK1, XPO1, XPO5, XPO7, XPOT, XRCC5, XRCC6, XRN2, YARS1, YBX1, YIPF5, YTHDC2, YTHDF2, YTHDF3, YWHAB, YWHAE, YWHAG, YWHAQ, YWHAZ, ZC3H15, ZC3HAV1, ZC3HAV1L, ZFYVE16, ZNF326, ZNF598, ZNG1A, ZPR1, ZW10, ZYX
